Paper: PMC12798073
Source: Rummagene, which extracts columns of genes from supplementary tables. Genes are given as human symbols even where the study used another organism, and not in the table's order.

Column: 40104_2025_1336_MOESM2_ESM.docx-1-Symbol
Genes (8): BLVRA INSIG1 CASP3 STK31 HUS1 MME KLK1 HSP90AA1

Column: 40104_2025_1336_MOESM4_ESM.xlsx-ND_HSvsND_TN_deg_all-gene_name
Genes (1008): RAB40B DDX49 GPRASP2 IQSEC1 PRDX6 MAP7 SLCO1A2 ZDHHC8 LSS CAPN10 MARVELD1 ORAI2 CTSF SRSF3 NPDC1 E2F8 LETM1 MARCO HHIP ACSM4 MCRIP2 ITGB1 LRRC27 CDKN1C HOXA3 MAN2C1 HSPB6 MAMDC4 HSPH1 TRABD DPP6 NAALAD2 ELOVL2 FNBP1L VWF TPRA1 TBXAS1 MRO NAXD RNF144A SPATA2L CDC34 GPS2 CITED2 GRAMD1B HNRNPD PNKD TXLNB MAPK1IP1L ELOVL5 SLC25A45 EEA1 GPSM3 TINAGL1 GABBR2 TIMD4 POR AMPD1 KHK LNX2 RPL11 ULK3 VASP CD81 MEX3D PPAT PTPN18 TMEM176A MLF2 ALDH18A1 THBS4 PEA15 SNAPC4 DTNA SIPA1 TMEM9 POLR2I CATIP FOXO4 CREM SELENOO PALM2AKAP2 DYSF TSPYL5 CCL21 PTOV1 B9D2 RPL28 ZER1 SLC10A3 SNTB1 GPI SLC44A1 FANCD2 MMP9 CTSZ BRK1 ZNF469 DUSP16 MKNK2 LMF1 KRT25 LPIN2 SLC11A2 NPRL3 ADAD2 FZD5 ELAPOR2 TXNRD2 RHOU TMEM158 HELLS IL18 ERO1B TRPM2 DNAL4 CNDP2 EVA1B MAST4 BCL9L SNRPD2 PPARGC1B SLC10A2 SH3GL2 SOCS3 PPBP YJU2B IFFO1 PIP5K1B PNPLA7 PCK2 INSL3 BRI3 SCD5 KATNIP SREBF1 KCNK1 LLGL1 TMED3 TMC7 TCN2 ORAI1 MAPT SLC4A4 ASH2L SHANK3 CIITA YPEL3 TFRC MED25 ANO8 CCDC106 SOCS1 ITGA6 PLD3 PIGW RAI14 CLIC6 PBRM1 HSD17B3 SNCA COX8A MIIP STARD10 MAZ HYAL1 OGDH NUP93 KHDRBS3 FAM110D ITLN2 NFKBIL1 RDH12 OPLAH NRTN ENTPD3 KCNJ15 HS3ST2 PALLD GEM MARCKSL1 PFKM ZFPL1 DENND5B ARMCX1 AP2A2 CCDC107 EPHB3 RNASE12 CXCL9 TLDC2 LOXL4 ELP3 SRL ERF YOD1 NUDCD3 CYP4F3 GPIHBP1 ELAVL2 TF RBPMS APLN RNF7 SLC16A11 FAM53A UQCC5 DDX42 MSH6 CCL11 UBAC1 C15orf61 TBC1D17 MGLL MTUS2 SLC11A1 CPE COXFA4L2 UMODL1 SIVA1 TMEM161A PIM3 SLC48A1 FAM171A2 JRK VDAC2 INSIG1 RAB3A DRG2 TRAF2 BCL7C RHBDD3 CHSY1 SSBP1 ZNF524 ACE AUTS2 ID4 LEKR1 CLDN4 FMNL3 CASP3 MMRN2 ZFP36 CDO1 NECTIN3 CKM BUD23 EMID1 DERL3 NEFL GPAM MXRA8 TAF6 NDOR1 PLEKHF1 CHMP1A MMP15 PSMG2 EEPD1 SLC33A2 TSSC4 RND3 HS3ST5 WBP2 OAS1 CYP17A1 RASGRP3 NAA60 NOLC1 TOR4A CNR1 PDK2 CHRNA6 ARL4C ARL6 SERPINA5 GNA11 VAPB COL26A1 NECAP1 LRRC26 NOP53 CSNK1D PDAP1 ILRUN TIAM1 HSF1 CLPP SLC75A1 ZNF804A BCL3 HEXIM1 LRIT3 SCG5 ADCK5 TMEM52 HSPB1 RND2 RNF126 NEURL4 HRAS GYG2 NHS CARD19 DPPA4 CRYGS P3H3 MXD4 NR5A2 DPT CDC42EP5 CLDN5 MFSD2A SVOP MPC2 H2AX RHOC ARID5B CHKA SELENOM TRIM8 MIB2 GMPS RENBP PPP1R14A ANXA2 NPTX2 SPRYD3 ACP5 WDR81 SIX5 ZNF444 PIGQ ZBTB7B B3GNT2 GOLM1 SNRNP40 TRIB2 ELOB IDI1 APRT CERCAM TAB1 TSC22D4 DECR2 CLDN1 ENPP5 FAM43A BAD SERTM1 GEMIN7 B3GNT8 TLL2 LIPI NETO2 SLC12A8 MCM6 IRX3 CYB561A3 ZNF688 MRPS2 FDFT1 TWF2 APOE TMEFF2 FAM131A TIGAR BLVRA PTDSS2 STARD4 PINX1 CHLSN LAMTOR1 PACS2 STC2 GALNT6 ATG2A PANK1 WFDC1 FBXO45 ATP1A4 PODNL1 WRNIP1 PEPD D2HGDH GPNMB RCBTB1 UBL5 GATD1 ARHGAP27 CCR8 DMRT1 RNF115 THAP3 RPS6KA4 SULT1A3 GJA4 SCMH1 SAC3D1 MAPK4 PFKL TTLL11 G6PD TNFSF12 ERAL1 MTHFD1 KCNJ2 SERF2 ROGDI RHBDD2 AADAC KCNS3 TAF6L JAZF1 SLCO2B1 TXNIP DCXR VEPH1 ANTXR1 ITGB8 SPESP1 PPFIA3 TMEM150C KCNJ9 SCN4A POP4 PPP1R12C SNX8 DPYS STPG1 FZD1 RFNG LTA4H PGGHG CPEB2 ATPAF2 PRPF31 TOP6BL CACNG4 PTPN13 TMEM134 ADI1 WDR13 TIGD4 ANKLE2 GPBP1L1 ENDOG AGXT STK32A RBM46 DIPK1B TRAPPC5 ENAH DIO3 FCHSD2 CAPN1 SOX18 MAPK7 ALDH4A1 PLCXD3 TIMM8B HSD11B1L SLC51B AZU1 TSPAN4 TMEM88 HS3ST1 ZBTB45 HOXB4 YBX1 TGM2 TMEM123 PRRT4 PARP8 MOB2 KCP FANCI COL18A1 MITD1 VAT1 LRP10 ELN PRTN3 TCERG1 AKAP17A C1orf146 SRD5A2 PNPLA2 CDK19 EZR UBALD1 SVEP1 INKA2 RDH16 IRF2BP1 B4GALT2 CXCL10 CCDC124 MRPL57 DEFB1 C2orf72 ILDR2 ACSF3 TFCP2L1 DUSP22 CD99L2 PUS7 DPP9 OPRL1 RNASE1 EPN1 MIEF2 SCAF1 DCHS1 CDC42EP4 ADAMTS1 TMEM102 FGF10 ZFP64 ASPSCR1 SLC43A2 GMEB2 TOLLIP CSK CDC42EP2 GADD45B TRIM33 PGD C2orf66 GSDMD ANKRD16 TSPO CD14 MED12 NOP56 ZNF75D SNRPF CD207 PTPA STAT5B MME RHBDL1 CCDC42 MAP1LC3A HTRA3 LMF2 AK6 WT1 RASSF7 EHMT1 MT-ATP6 HIC1 ISOC2 MRPL12 GCHFR PEAR1 ATG4B DNAH11 KCNMA1 ZBTB18 NR4A2 FAM110C MRPL47 FBXL5 NUDT18 TRIM65 KLHL8 TSLIG3A CLU PTPRZ1 TSEN34 HMGCR SLC8B1 ALKBH7 PEG10 RAB27B FANCF APLNR NR1H2 CDCA4 UBE2M TPGS1 PGLYRP2 DYNC2I2 MRPL48 ARHGEF33 SAR1A PLVAP HAPLN1 TMSB10 NHERF2 UBALD2 OGFR SMYD1 RXRG CALM3 STUM COL15A1 TKTL1 EEF1B2 TM7SF3 TMEM238 CDKN2A HPD MAD1L1 WHRN ARSA ATP5MC3 ZHX2 SNX21 SCARB1 LRP3 KLF2 PRIM2 PSAT1 ZNF787 ATP2B4 SRSF5 ATP11A GPS1 SLC2A9 FSCN1 TUFT1 CTNND2 SLC2A4RG NHSL3 SLC25A23 TIFAB HNRNPM YIPF3 IRF2BP2 NRN1 MID1IP1 DBP MAP2K3 COL11A1 PDLIM7 SUCO CSTB RFWD3 GLMP RRP1 CLSTN2 PSME2 PRLR RAB11FIP3 SRSF7 CD68 CTLA4 SLC16A10 SLC67A1 TVP23A GPN3 TMEM205 TAF1C COL13A1 BANP TMEM109 SYNDIG1L SCUBE1 MAP3K11 MAFK FOXK1 TMEM160 B3GALT1 GET1 ATP5IF1 SLC2A13 STEAP3 FOLR2 MGMT SRSF1 ITM2C HSD17B7 NUBP2 COLEC10 TTYH3 SLC25A47 ACP4 LHFPL6 UNC13D CTDSP1 UBE2S SAMD13 TCIM IBTK MYSM1 OAS2 KANK3 RNF166 ILF2 ATP5ME SHROOM4 RXRA ZFPM1 BTNL9 PEX11G CLDN11 GPAA1 EHD1 SIAH2 NR0B1 CLPS FCMR TMTC4 RIPOR1 EIF2S1 IDUA NUPR1 PIM1 SOD3 C1QTNF1 MAST2 TMEM222 PPM1E WRAP73 PLA2G12B RNF208 MOGAT2 BCAT2 CAPNS1 PGPEP1 DEPP1 SAP30BP CCDC125 HSP90AA1 B3GAT3 TAMALIN YBEY HOXD10 BEX1 EXOSC8 GARIN5A STK26 ZBTB24 TAF7L OSBPL5 NDUFB4 STAT5A CRIP2 ATM MICOS13 PALM ZNF219 VXN TMPPE CCDC93 AK1 CHL1 CD93 ADA ARHGDIA BRF1 UBTD1 CST9L TBKBP1 KRT7 CCDC24 PACSIN1 PACSIN3 STRIP2 HPS6 MAPK12 ALAS2 RPL34 DYRK1B SLC38A10 HBB FAM171A1 CDK10 MACROH2A2 AVPR1A ISCU MEN1 ATG9B TST RAB4A SLC4A5 IER5L TEF UCHL1 TRMT61A PLEKHF2 AURKAIP1 SERPINF2 SPP1 GRIA4 USP1 PLEC SLAIN1 DNAJA4 LMNB2 SEMA3D FBXL15 C1orf115 SIN3A TSR3 TBX1 PMPCA NELL2 SLC16A5 HCN1 RAMP2 ZNF771 SCN11A PCSK1N SYNDIG1 CCDC85B CHMP6 EMILIN1 RAB5C SLC24A2 YIPF1 ALYREF FN3K TMEM163 IRF7 CBLB PTGER3 MAGEA10 MKS1 FBXO47 PLBD2 RPLP2 DKK3 GPANK1 BTBD6 GPX3 SLC52A3 SLC44A5 ADRM1 MAPKAPK3 MATN2 NRG3 RET EXD3 SUMO3 NPLOC4 TMEM74 FTL ZDHHC7 PYCR3 BGLAP CNTN4 AEBP1 TMEM80 EHD3 AP1S1 MAGOH CRTAC1 MRPL35 BAMBI MGAT2 ZNF462 PPP1R26 UBLCP1 AP4M1 CTSD NDUFB3 CTTN SLC16A1 SLC25A29 C8G NADK BTBD2 AGAP3 RPL37 PPM1F SNX33 ARPC1B BMP1 BCAR1 COX4I1 TSPAN10 NUDT14 R3HDML TSC2 NGF CARMIL3 HPS1 ORMDL3 CRYAB SYN2 ARPP21 SLC26A11 TRA2B STAB1 ARSL ZNF579 EFNB1 MTMR2 HUS1 LDHD CD151 CD200 HOXD9 CACNG5 MRPL41 NCOR2 NTNG1 ZC3H18 DNER SFXN3 CSRP3 PHF10 TELO2 TLN2 CTBP1 SHISA8 UNKL BLVRB TMOD3 LRRC49 KCNQ1 EMC10 TOM1L2 KBTBD6 AGPAT2 CRAT BNIP3 AP2S1 MT-CO3 OSR2 MARS1 SLC30A5 HSPG2 MT-ND3 TCF25 COL4A4 FOXO6 DCT CIDEC SCAMP4 SPHK1 TEDC2 MMP23B CORO1B ASTN2 SYNE2 CAVIN3 STXBP6 SHARPIN SCAND1 ANTKMT TTC13 CBX6 SMYD2 PRTFDC1 C3 CTF1 MRPL9 BCL11A EEF1D ZNF358 PATJ ABI2 SOX9 FAM234A ARAF PNKP DHRS7B CLCA2 BUB3 TBC1D13 TPRN RNH1 SSR4 HGS FUOM HLX NPNT LRRN3 KLF15 LHPP ECM1 CCDC68 EFHC2 ALG2 HDAC10 KISS1 B9D1 SLC7A1 CEBPA GRINA SRY ASPDH GABARAPL1 INSYN2B FGL2 PRR12 ZNHIT2 CES1 SLC19A1 HMOX1 ALDH5A1 EGFL7 SREBF2 VWA1 FAM50A FBXW5 NASP ULBP1 CENPU RAB1B ACOT8 ADCY10 MMP12

Column: 40104_2025_1336_MOESM4_ESM.xlsx-CGA_HSvsND_HS_deg_all-gene_name
Genes (517): CAPN5 GREB1 CLK4 FGF1 TNK1 SSBP1 PANK1 RBM46 EGLN3 DUSP11 EGR1 GMEB2 FAM194C ACAT2 MAU2 GLI2 KCNQ2 PSMA5 C8G DEFB123 SLC12A2 ELN TP53INP2 TXNRD1 PC FRMD5 RDX PLPP5 PTPN18 ZNF76 SLC25A29 EMX2 CACNA2D3 SLC25A25 CCN1 SLC1A6 TMEM92 SOD3 RERGL FDFT1 CCL11 CHAC1 YIPF1 SVOP MARCKSL1 SCMH1 SP5 ATP13A3 PAAF1 TMEM88 TAF1C ARPC5L NCOA4 B4GALNT1 SERPINA4 PCDH10 TMEM51 PRR11 PALMD LGMN IFI30 MATN4 PON3 PELI2 ATP6V0D2 CLXN DIO3 RBM44 REXO2 SEMA4C VIT BLVRA NRXN1 TEKTL1 TOP6BL AIF1L TBCB RASL11B TAMALIN SRL TMPRSS3 ALDH3A2 GTPBP1 SLC16A1 DEFB119 VTCN1 CDH17 KCNE5 SOCS1 SELENBP1 TSC22D4 C2orf66 PAK5 RRP1 PPM1F SLIT2 SLC2A13 ATP6V1C2 COL2A1 ULK3 PNN CENPA RSPRY1 FBP2 KCNN1 CTNNA3 LAP3 CYP17A1 SKOR2 C19orf84 RDH12 GOT2 NYAP2 COL4A4 FBXL5 PTPN3 LUC7L3 GSTA1 MARS1 STAR TPRN RFNG TMEM163 ALOX15 SLC26A7 ACSF2 SC5D NDRG1 UBALD2 TC2N AHCYL2 KCP LRRC17 SMIM7 TBR1 RNASE1 FN3K ROBO1 FHL3 SEMA6A CHRDL2 SEL1L3 LGI2 SLC24A4 BUB3 WBP1L NEU1 ARF6 PTGFR C1orf116 OTUD6A HS3ST2 UCHL1 HPS6 MRPL58 ENHO PHACTR2 H2AC17 IVD ANO8 IRX3 POC1B HOOK3 GPX3 SLC9A9 TNRC6C CPA4 DHRS4 KBTBD8 SIX1 MAP1LC3A GNL1 MID1IP1 MLKL BMPER SLC25A47 PNPLA2 WHRN NDUFA9 MAST2 SEMA7A SLIT1 RIPOR1 INPP5J TLE7 CHMP2A TMEM151A CDCA4 RPL37 SPON2 TTLL11 AIFM1 DYNC2I2 FOXK1 STAMBP STK31 SOX5 VPS13D TWF2 SMAD7 IBTK RCAN2 DENND6B CERS4 PPP1R15A RETREG1 ZRANB1 GCDH TASP1 OPCML IER3 IGSF3 NDUFB1 FREM2 ITM2C NDUFV1 SLC25A35 DLK1 AJAP1 PARK7 SVEP1 TMEM108 CBR4 ARHGAP21 MXRA8 RPS29 DRD2 TOMM34 FOLR1 TIMM8B ARPP21 LRP1B GATA6 HBB PNMA5 KCNK12 EFNA5 CACNG4 MEGF11 ST18 ACLY SUN3 AUTS2 CD44 MTHFD1 PCDH19 LRRC27 RSPH4A TBC1D7 ODC1 TMEM151B NDUFS2 PTPRH ETFRF1 VXN COL28A1 PI15 LMO7 IGFBP2 C6orf163 POFUT1 EPSTI1 UBL5 IDH1 INHA GSE1 ZC3H12B DOK5 SFRP2 CNMD CPT2 SLC6A3 P3H3 HSD11B2 C14orf93 PHF13 ULBP1 RHBDL1 ATP5F1C FMC1 TIMM10 COL18A1 AIG1 HSF4 ZBTB6 SPINK5 TSC2 SLC25A5 FLT4 SYN2 LRIG3 SPOCD1 LRRC7 SULT2A1 NDUFA13 CCR8 WDR59 DCHS1 CLYBL RIDA GABRA5 MRPL51 NDUFB11 EXOC3L2 PPA2 LHFPL6 FGFR3 COXFA4L2 NRSN1 FOXF2 GNL3 DHDH GOLGA1 FHL1 ITPRID1 RSPO3 C1QBP SPHK1 THSD4 LRFN3 ATP10D PPP1R13B MRPL52 SLC16A2 TIMMDC1 MRPL15 FBXO32 PHKG1 CD209 UNKL EHHADH TINAGL1 GSR ARHGEF7 MME TOGARAM1 GSTO1 PCK2 UNC13D AQP8 HFE UMPS TRIQK DEUP1 VMP1 GSTM3 LRRC66 NR1I2 C5orf63 NR6A1 CLK1 ENTPD1 HEY2 ACOT4 UMODL1 PODNL1 RAB11FIP3 KLF12 DPT MORC1 GPR149 PRDX2 BCAR1 DNTT ZBED5 PLCB4 RRAD RYR3 ECRG4 DDX56 PRDX1 POP4 TMEM181 BTBD6 INHBA LAMA1 NUPR1 COQ7 ZDHHC8 CLEC19A CNN3 HSD17B4 ETV3 TRPM8 RGS20 COL9A3 FANCA SPMIP4 HHLA2 SLN NFKBIL1 TSSC4 SRXN1 LMX1A POMP TKTL1 RNASE12 SUMO2 SNAPC3 RIMS3 FAM131A MIEF2 FIBCD1 BEX4 SLC4A3 RORC PTS PSMC5 ZFP36 PSMA6 TSPO2 CTCFL KDM1B ZNF444 ECHS1 ADGRG1 AMH KBTBD13 ADRA2A SLC30A5 FDX1 UBA5 PRR15 CDC42EP4 FGF8 FNDC1 SPATA19 DEGS2 NDRG2 VDAC2 SPZ1 ITLN2 RIBC2 DPPA4 SLC1A5 NQO1 PSMB1 MKS1 CREB3L2 ITIH5 BHMT MAPK7 FBN3 SYT11 B3GAT1 NECTIN4 ATP2B2 DDX20 RHEB TLN2 COL6A3 CLIC5 STEAP3 HLX ELL3 FOXP2 CHRNA6 TEX101 NQO2 DDIT4L NFAT5 WDR77 TMEM100 SPIN3 ABCD3 ZMAT3 ZSWIM2 CTSF BICD1 BEST3 MALSU1 SORD NRTN NRN1 CDKN2A TRPM2 CYB5A NFIB NDUFB9 P3H2 FGF19 TEAD1 MRPL36 CLCA2 SLC25A17 TSTD1 DRC11 AGT TCEANC2 DND1 DIMT1 FLRT3 CHGA LGR5 MEF2B HSPB6 KLK1 RND3 CPPED1 PSMB3 BGLAP VWA1 CD276 USP5 CFAP126 MKX PARP8 BFSP1 SERPINA5 ZNF596 HUS1 BOK AGAP3 TAF10 SHARPIN GRIP1 CCDC106

Column: 40104_2025_1336_MOESM4_ESM.xlsx-CGA_HSvsND_TN_deg_all-gene_name
Genes (976): KBTBD8 ADGRB3 EPN3 FREM2 NDUFA6 HSD11B2 CNNM1 TMEM70 VAT1 BMP5 TPGS2 FNDC1 MOGAT2 DHRS4 CKM RNF207 AIF1L SPMIP4 ADAM10 SPTBN4 MGAT2 CDKN2AIP SEPTIN3 AK1 GJC3 ATP10D VWA8 MRPL34 GABBR2 TRPV4 NFAT5 NOTCH2 DNASE1L1 ZNF672 IGSF3 OTUD6A PALMD CARNS1 SDR9C7 RAB27A CPEB1 SERPINA4 PAAF1 C11orf71 MSS51 CA4 CACNA1E CCNJL RAI14 KRT18 TMEM176A CCN1 HUS1 JAZF1 LRP12 CCNG2 PGAM1 FAM227B DIO2 PLA2G1B AKT3 SHROOM4 GABRB2 REST LMO7 DRAM1 DIRAS2 SP9 ATP6V0D2 C1QTNF1 ALOX15 HMCN1 BOD1L1 GFAP QRFPR CEP170 NEIL3 DDX56 DIPK2A MUC15 FOXO1 ANTXR1 NDUFB4 VEPH1 ACP5 BAMBI DEUP1 ARMCX2 ALDH3A2 ZC3H12B PC CFD RNF181 DUSP16 ATP2B2 SYNE2 GPD2 ARMH4 SH3RF1 IQSEC1 HOOK3 RYR3 ZNF300 FOSL2 SYNE3 SH2B3 TMTC4 TSTD1 BLVRB DTNA ENO2 LRIG2 MTUS1 MTMR12 ATF3 DLK1 ARMCX1 SLC4A3 DRP2 KLHL14 STK31 SNAPC3 RRAGD PSMB3 ARPC1A SCUBE1 ACTN1 ELAVL2 NLGN1 ADAMTS1 OLR1 A2M RENBP MGAT4C C19orf85 ACOT8 CLYBL KIAA1217 TIAM1 AGXT2 KLHL32 ITGA6 ARSL PERP HAPLN1 ATP6V1C2 ADAM23 ATP1A4 BCAM CBARP NEDD9 ZNF143 CLIP4 KCNK1 SLC11A2 NADK CCSER1 SHISA2 CASS4 COL6A6 ABCB8 NRG3 SPOCD1 COL11A1 TANGO2 NEO1 DDHD1 SLC25A39 SLC46A3 DHRS3 GRIA4 FECH ARX LRATD1 NR6A1 SPHK2 FUBP1 RASL11B FGF10 TP53BP2 GPR45 HAO2 CALHM5 RORC NCK1 XYLB MSRB1 TMEM222 TMEM150C LGR5 SCN11A GCHFR LINGO1 PIWIL2 FAM177A1 FABP4 PEAK3 OGN NPTX2 DNAAF5 AMPD1 SLC11A1 SLC2A7 AMPH TCTA SELENBP1 GAS6 NTNG1 SNCA METTL24 KIT ZNF404 BCKDHB ATAD3A SLC22A17 PARP3 GNA14 GOT2 CDK17 CST9L FRS2 ANKH CD68 CCDC178 VASH2 FOXA1 LONP1 GOLM1 DIAPH1 ACAT1 ELL3 CNTFR HBB DPEP3 PPBP TRMO DYSF GPX4 FAM184A DCXR CDK19 BAD DEFB119 PHC3 NDUFB11 IFTAP PLK4 PRTFDC1 CSDC2 SCD5 ADI1 CES1 LGALS8 NRARP TMEM86A PPARG KHDRBS3 KCNH8 PIEZO2 TRAK1 ZNF638 SKOR2 PPP2R2C RASL10B DHCR7 BCS1L CYP11A1 TRIML2 GPI KCNIP3 RCAN2 SNX14 STK38L CLCA4 ZDHHC23 PGLYRP2 ADORA1 PTPN13 DHDH SCN9A ZFAND2A PECAM1 MYLK2 GALNT16 SENP7 LMCD1 PHF14 CNKSR2 IFI30 TMEM204 GATM CYFIP2 TXNIP RAD51AP2 FAM110C THPO INMT MANEAL SCN7A STPG1 HSF2 H2BC11 CCL14 CACNA2D3 HMOX1 SERPINI1 CYP19A1 PIK3IP1 PAM REEP1 VIT VTCN1 MGST1 ATP13A3 DPP10 UBE2M EPHA3 RSPRY1 SPOCK3 ESM1 ITPRID1 TEAD1 TMPPE UBE2S ATP8B2 TMEM184A MEGF11 CD44 ZBBX WT1 TP53INP2 QPCT SYT11 NBEA PNPO WFDC1 SOX9 PLCE1 TNFRSF1B SPZ1 ITIH4 TALDO1 MT-ND5 ETHE1 CSF1R SLC1A5 SCAMP4 UBE3A DEPP1 PPM1E LPAR3 JPH1 P3H2 HHIP KITLG RECK DND1 AP1S1 FMR1 ARMCX6 SFRP2 RETN CNTN3 SRSF12 JADE1 JAK3 ANTKMT DAGLA FZD7 FBXO45 TKT GALM STK25 MAST4 UVRAG SV2B PTPN3 MAP1LC3C EGFL7 TNS3 INSL3 TSPYL5 FSBP C6orf163 KLF12 CILP DNAH7 NCAM1 SEMA3C RASGEF1B RET PITRM1 FGF8 PRSS56 CLRN3 GSR FETUB CHGA EML5 FCRL6 KCND1 B3GALNT1 LRIT1 ZNFX1 NEU1 FBP2 ENTPD3 ENTPD1 PTGES3L RHBDD2 CDH15 ETV1 PSMD5 TCP11L1 INIP SYNPO2L HPD IRAG1 SERPINA5 NPLOC4 CPNE2 KCNK12 B3GALT1 GSTO1 CLDN1 ZNF567 HFE MORC1 L3HYPDH MAP3K15 MICOS13 CYP17A1 ZNF277 PFKL FSHR ATG4A ADSS1 MATN2 OGDH R3HDML CPVL AGT CD93 ACAD11 LRIG3 RNF180 DBX2 FGR SLC24A5 LYSET DCAF6 TCEA3 CCDC112 LDHD CLDN5 TENT5B MRS2 DENND11 FUCA1 BLVRA ZNF711 RAB27B SELENOO TESC CCDC181 KIAA0513 SEL1L3 LEPR FADS2 ANGPT1 ASAP2 TMEM106C NDUFS2 DEGS2 CRMP1 THBS4 NELL2 TAFA5 RNPS1 INHA HOXD10 CINP NUGGC KNTC1 CSRP3 PGLYRP3 BACH2 AXL DBNDD1 RTN4 METTL26 KDM1B GPC4 GATA6 BMP2K ARNT2 TRABD FOXB1 LIMCH1 CHRD HNRNPD PNKD DUSP23 ECHS1 KCNQ2 ILDR2 SEMA6A FILIP1L CARMIL3 ICAM1 ETFDH ETFRF1 ABCA5 SH3TC1 HSD17B3 ENPP5 PRKD2 TNRC6A ETNK2 DEPDC1B NRXN1 SDHAF2 DDIT4 MEX3C ZDHHC15 PTPRB WFDC2 G6PD MKX AQP8 IVD MLPH DAB1 DNER EEPD1 PRKRA SP5 PROS1 C2orf68 TRIM71 BRDT SPINK5 PAH GPNMB TCF7 PDLIM3 PDK2 KCNV1 FHDC1 ARHGAP27 RBPMS CDCA7L SLC15A3 FTL SLC34A2 LGI2 TIFAB SLC24A4 CLDN8 CD14 CEMIP2 TOP6BL CNDP2 PTPRD CD200 CIITA PTPN1 PCDHAC2 SORL1 GPM6A LPIN2 HR CNR1 PLAT TFCP2L1 GRM3 C3 ACADL PKIB EPSTI1 JAM2 MRPL41 PCCA KLK1 GHITM PNLDC1 APLNR EGLN3 DMRTC2 DOCK10 TBXAS1 MT-CO3 LEKR1 IGFBP2 ADGRG1 CREB3L1 TCFL5 ENPP1 BICD1 FANCD2 SON TIMM17B KCND3 PRSS12 FGF19 HMG20B SH3D19 RSPO2 SLC16A2 SASS6 EMX2 CTSD VSTM2A CHMP2A C8orf89 COX8A GRID1 RIOK1 WNT3 NSUN2 SYNDIG1L INHBA APLN FPGS TMEM255B NRK OSBPL3 TSPAN16 PIWIL4 PMPCA PDPN FAM169A NFS1 SESN1 RAPGEF4 SCLT1 EYA4 MMP9 GYS1 TEX101 C1orf115 CNTN1 TMEM186 PEX11G ZDHHC2 OAS1 GREB1 SLC52A3 CD209 ATP8A1 HS3ST5 C1QA STK32B PGD FUT7 TMEM134 DYNC2H1 BTBD16 CORO1B TPK1 TOMM34 ZNF75D WLS PBRM1 CCN3 TFAP2B OTOGL CDC42BPG COPS7A NDUFB10 NR0B1 ADAMTSL1 MYRIP SMPDL3B GSTM3 SYNJ2BP FGG BMPR1B B4GALNT1 C19orf84 VHL GULP1 F5 BHMT FHIT NDRG4 CHST9 ETV5 IDH1 TRIM8 PLEKHF1 ALDH4A1 CXCL10 SDR16C5 AIG1 VWF SLC16A6 BMP1 TRIM50 DSTYK BCAT2 FCER1G PEPD YIF1A ROBO2 TAGLN3 RETREG1 MPZL1 SLAIN1 ROBO1 PSMC3 NIBAN2 COL9A3 LANCL3 ALOX5AP APIP SFTPA1 FADD LPL RGCC PHF13 KLF15 PACSIN1 MT-ND3 ALAS2 GPX3 CLEC19A PALLD MMRN2 SELENOM SOD3 POLR3H ASB5 FHL1 SALL1 DSP MYO18B VSTM2B RTRAF UBA5 PSRC1 ENTREP1 MYBPC1 SALL2 DPEP2 CYP7A1 FGF1 PDGFD TEX11 TRUB1 PTGIS LHPP MMP23B DKK3 NRCAM REEP2 CTNND2 PAK5 TM4SF1 ACAN AIFM1 FOLR1 PPM1K CAVIN3 TMEM123 THBS3 METTL21A ATP6V0D1 PDLIM7 DDX49 VGLL3 SOX18 CAMKK2 CBR4 SPACA1 KRT80 TVP23A ITPRID2 TMEM245 SLC44A4 ID4 YBEY NPNT MT-ND1 ITGB8 MCCC2 GMEB1 SORBS3 NIF3L1 LMX1A PHF19 BPHL ACSF3 ACSBG1 ASZ1 MRC1 OGDHL ATP5MC1 RCC1L SLC25A17 LAMA1 LUM ITIH2 GSDME PSIP1 YOD1 EEF1B2 IGF2BP2 SERTAD2 ZBTB43 NQO1 AMH VTN SPOCK2 STYK1 SPP1 DCT EIF5B CTCFL SULT1A3 SLC43A2 POLR2I COL9A1 WDR59 RHOU PLD4 MTMR11 GDI2 CLU IKBKG UAP1L1 C5orf63 PLEK2 GPRASP2 ST6GAL1 AP2S1 GPIHBP1 CD96 TUT7 ACSM4 HSPB1 GABRA5 CORIN AHR NETO2 EGR1 ELAPOR2 NCOA4 FMO1 FGFR3 HGH1 PYGO1 LRCH2 DLX6 GRB10 HOMER2 HBM CHL1 PARD3B EMB DENND5B PHYH CLPP VAPB PTPRQ EPHA7 SFXN3 EZR FRMPD1 NEFL EPB41L4B LTBP2 DLL1 C19orf25 TAF7L OXLD1 PAK6 DOCK4 CCS PDHA1 SULT2A1 SNAI1 AZU1 POFUT1 TC2N NDST3 SLC6A4 MX2 BDH1 TENT5C MRPL36 TNNI1 TRDN GUSB MAPK4 CACNA1H NR5A2 CEBPA PLVAP HOXD9 ANO5 ZNF804A GCDH CHRM2 PGLYRP1 MYO9B MTG2 WIF1 EHD1 B9D1 PRR15 PTGFR LIPI EDF1 ABAT EHHADH ZBTB18 ACADVL OXT UPK1B LRRC17 CCDC85B SGSM1 KCNN1 ABI2 SCG5 AHSP HAL ITIH5 CLIC5 CILK1 SLC6A3 MYH15 ANXA2 C1orf116 AMIGO2 MPP1 MPPED2 SRSF1 UBE2E2 PURG ARHGEF5 NFIB SLC35C1 FATE1 VSIG10 PCK2 CHRNA9 UTP15 ABCA4 SEMA3D CRAT HK2 COASY TMEM74 ADAM22 ARL6 SLC25A35 LAP3 RGS7 CDH2 LRATD2 MT-ND6 PLPPR1 HOXB4 ANKRD16 FHOD3 CDC42EP2 ITGA3 SREK1IP1 ZRANB3 SCAPER HAUS8 ZNF76 PLCB4 TRAPPC12

Column: 40104_2025_1336_MOESM5_ESM.xlsx-FPKM_of_genes_in_ssc00480-Unnamed_10; 40104_2025_1336_MOESM5_ESM.xlsx-ND_HS_vs_ND_TN-gene_name
Genes (5): OPLAH GPX3 G6PD PRDX6 PGD

Column: 40104_2025_1336_MOESM6_ESM.xlsx-FPKM_of_genes_in_ssc04216-Unnamed_10
Genes (8): VDAC2 MAP1LC3A SLC11A2 HMOX1 FTL TFRC STEAP3 TF

Column: 40104_2025_1336_MOESM7_ESM.xlsx-prot_tran_diff_ND_HS_vs_ND_TN-Gene_id
Genes (9): CLDN5 RAB27B ATP5MC3 EZR MT-ND3 STARD10 COXFA4L2 BLVRA RDH16
